Paper: PMC6308757
Source: Rummagene, which extracts columns of genes from supplementary tables. Genes are given as human symbols even where the study used another organism, and not in the table's order.

Column: EJHS2806-0741.nxml--Gene
Caption: genes (9,12–14) and the gene symbols, their full names and functions are listed in **Table 1**  Reference genes selected with their mean Ct Values and biological functionsATP5Bβ2MCTBCYC1EIF4A-218SGAPDHRPL13AUBCSDHATOP1YWHAZ
Genes (8): ATP5F1B, CYC1, GAPDH, RPL13A, SDHA, TOP1, UBC, YWHAZ
